Gene lists read by software from the paper's tables and supplementary files (Rummagene). Names were converted to human gene symbols, whatever the organism studied; row order is not kept.

Genes (28): C9orf72 CAPRIN1 CIRBP DAXX DDX21 DDX6 ELF3 FUS FXR1 HOXA9 LSM4 NPM1 PSPC1 RBFOX1 RBFOX2 RBM14 RBM20 SFPQ SPOP SRRM1 SRSF1 TARDBP TIA1 UBAP2L UBQLN2 USP10 USP42 ZFAND1
Column: v1.xml-TABLE_I-Biomolecular_Condensate

Paper: PMC12165725
